Paper: PMC8996613
Source: Rummagene, which extracts columns of genes from supplementary tables. Genes are given as human symbols even where the study used another organism, and not in the table's order.

Column: 12909_2022_Article_3352.nxml--ID
Caption: patient safety, and attitudes for life-long and collaborative learning were 0.70, 0.70, 0.51, 0.08, 0.0**4**  Correlation of generic rubrics and localised sheetsC2C3C4C5C6C9
Genes (6): C2, C4A, C5, C6, C9, C3
